Paper: PMC11381797
Gene lists read by software from the paper's tables and supplementary files (Rummagene). Names were converted to human gene symbols, whatever the organism studied; row order is not kept.

Column: main.nxml-Table_2-Gene
Genes (9): SMAD4, CCND1, BRCA2, TP53, MYC, ESR1, GNAQ, ERBB2, ARAF

Column: mmc2.docx-0-Genes_with_Full_Coding_Sequence_CDS_Coverage_Single_Nucleotide_Variants_SNVs_Insertions_Deletions_Indels_and_Copy_Number_Variations_CNVs
Genes (52): BCL2, ARID1B, AR, ARHGAP26, AXIN1, BCOR, ABCG2, ACVR2A, ATM, AURKB, ARID2, ACVR1B, AFF1, ABCB1, ASXL1, ARNT, ABL2, AKT2, ABI1, BAX, BARD1, ATF1, ACVR1, BCL11A, ARID1A, BCL11B, AXL, ATR, ABCC3, AFDN, BCL2L11, BAP1, ATRX, ALK, BCL9, AKT3, ABL1, BCL6, APC, BCL10, AURKA, ARAF, AKT1, AFF3, ADGRB3, BCL3, B2M, ATIC, BCORL1, AXIN2, AMER1, AIM2

Column: mmc2.docx-0-Genes_with_Full_Coding_Sequence_CDS_Coverage_Single_Nucleotide_Variants_SNVs_Insertions_Deletions_Indels_and_Copy_Number_Variations_CNVs_1
Genes (52): COL1A1, BIRC3, CBL, CDK12, CRBN, CEBPA, BCR, CDH1, BLM, BTG1, CD79B, CDKN2B, CDKN2A, CHEK2, CDH11, BRIP1, CCNE1, CHEK1, CBLB, BIRC5, CDK4, CD79A, BTK, CD44, CDK6, CBFB, CIP2A, CREB1, CDK8, CREBBP, CDKN1A, BUB1B, CD74, CNBP, CCND3, BRD3, CIC, CDKN2C, CDKN1B, BRCA1, CASP8, BRCA2, CCND1, CHD4, CCND2, CARD11, CDC73, CDX2, BRAF, BRD4, BMPR1A, CALR

Column: mmc2.docx-0-Genes_with_Full_Coding_Sequence_CDS_Coverage_Single_Nucleotide_Variants_SNVs_Insertions_Deletions_Indels_and_Copy_Number_Variations_CNVs_2
Genes (51): EGFR, EIF4A2, DPYD, CRKL, DNMT3A, ERBB3, DAXX, DNAJB1, EIF1AX, ERBB4, EPCAM, EPHA3, EPAS1, CSMD3, CTCF, DROSHA, DDR1, CUX1, CTLA4, DICER1, DNMT1, DNMT3B, CTNNB1, DIS3L2, CYP2D6, DDB2, ERCC4, DLC1, EGF, EPHB4, DYRK1B, DEK, CTNNA1, DDX11, CRTC1, CRLF2, CSF3R, EPHA2, EML4, ERCC2, CSF1R, CXCR4, DDIT3, ERCC3, ERCC1, DDR2, DCC, EP300, DDX5, CYLD, DDX3X

Column: mmc2.docx-0-Genes_with_Full_Coding_Sequence_CDS_Coverage_Single_Nucleotide_Variants_SNVs_Insertions_Deletions_Indels_and_Copy_Number_Variations_CNVs_3
Genes (53): FANCC, FLNA, FLT1, FGFR2, ETV1, EXT2, FGF3, FOXO3, FGFR1, FANCL, FOXL2, EZR, FCGR2A, FRS2, EXT1, FGF4, FCGR3A, FAS, FOXO1, EWSR1, FOXA1, FH, FANCF, ESR1, FLI1, FGF19, FANCE, FGFR4, FBXO11, FOXP1, FES, ETV5, FANCA, ETV4, FANCM, FGF2, FLCN, FGFR3, FLT4, ERCC5, FANCG, ERG, FANCD2, EZH1, ETV6, FBXW7, FAT1, FOXO4, EZH2, FAT4, ERRFI1, FRK, FLT3

Column: mmc2.docx-0-Genes_with_Full_Coding_Sequence_CDS_Coverage_Single_Nucleotide_Variants_SNVs_Insertions_Deletions_Indels_and_Copy_Number_Variations_CNVs_4
Genes (51): IDH1, GNAQ, HGF, H3-3A, GNA11, IKBKB, IL21R, INPP4B, HOXB13, HNF1A, GATA2, IGF2, G6PD, ID1, GSTP1, HDAC2, IDH2, HEY1, HIF1A, GNAS, IGF1R, IL7R, GPC3, FUBP1, GOPC, ID2, HSPH1, IKZF1, H3-3B, H3C2, GLI2, IL6ST, HSP90AA1, HOOK3, GATA1, IKBKE, GLI1, IRS2, HLA-A, HRAS, HLA-C, GRIN2A, IL2, HDAC1, HLF, GRM3, GREM1, ID3, GATA3, IRF4, HSP90AB1

Column: mmc2.docx-0-Genes_with_Full_Coding_Sequence_CDS_Coverage_Single_Nucleotide_Variants_SNVs_Insertions_Deletions_Indels_and_Copy_Number_Variations_CNVs_5
Genes (47): MDM2, JAK3, LTK, MDM4, MAP3K9, KLF6, MEN1, MAP3K13, LATS2, JUN, MERTK, KDM6A, KLF4, MCL1, JAK1, KIF5B, KMT2C, LMO1, KDM5A, LEPR, KAT6A, MALT1, KRAS, MAP3K1, LATS1, LCK, KMT2D, KMT2A, MAFB, KDM5C, MAML2, MAPK1, LPP, KDR, MAX, KEAP1, LIFR, MAF, KNL1, ITK, KAT6B, JAK2, LZTR1, KIT, MAP2K4, KDM4C, LRP1B

Column: mmc2.docx-0-Genes_with_Full_Coding_Sequence_CDS_Coverage_Single_Nucleotide_Variants_SNVs_Insertions_Deletions_Indels_and_Copy_Number_Variations_CNVs_6
Genes (53): NOTCH1, MET, NCOA4, MYD88, NSD1, MPL, MYCL, NFKB2, NCOR1, MSI2, NCOR2, MTAP, MYH11, MMP9, NCOA1, NF2, NRAS, MYCN, MST1R, MSH3, NOTCH4, MYOD1, MYH9, NIN, MTHFR, NRG1, NFE2L2, MUC1, MTOR, NOTCH3, MRE11, MLH1, MITF, MKI67, NKX2-1, MN1, MSH2, MLLT10, MYB, MSH6, NSD2, NPM1, MUTYH, NBN, MLLT3, MMP2, NCOA3, NISCH, NF1, NOTCH2, NCOA2, MUC16, MYC

Column: mmc2.docx-1-NSD3
Genes (31): PDCD1LG2, P2RY8, PAX3, PDGFRA, NTHL1, PAK1, OCA2, NTRK2, PBX1, PDGFRB, NTRK1, NTRK3, PAX8, PGR, PER1, PDPK1, PALB2, PHOX2B, NUP214, PAX5, PDGFB, PBRM1, NUP98, PAX7, NUMA1, NUAK2, PHF6, PDE4DIP, PARP1, NT5C2, NUTM1

Column: mmc2.docx-1-PICALM
Genes (31): PIK3R1, PPARG, POLQ, POU5F1, PIK3R2, PRKAR1A, PPP2R1B, PLK1, PLCG2, PLCG1, POLB, PIM1, PRKAA2, PMS2, PPP2R1A, POLR2A, PRF1, POLD1, PIK3CB, PRDM1, PRKAA1, POLE, PPM1D, PIK3CG, PIK3CA, PREX2, PPP6C, PML, POT1, PLAG1, PIK3CD

Column: mmc2.docx-1-PRKCB
Genes (28): QKI, RAD51C, RB1, RAD51, PTPRT, RAD51B, PRRX1, RAD50, REL, PTPRB, RAF1, PTK2, PTEN, RECQL4, PTGS2, RAD21, PTPRK, PTPRD, RAC1, RBM10, PTCH1, PSIP1, PTPN11, RAD51D, PTPRC, RANBP2, RASA1, RAD54L

Column: mmc2.docx-1-RET
Genes (30): SDHD, RSPO3, RHEB, RSPO2, SDHB, SDC4, ROS1, RPS6, SDHC, SH2B3, RUNX1, SF3B1, RHOA, SETBP1, RNF43, SDHAF2, SEM1, RIT1, RUNX1T1, SBDS, RHOH, SDHA, RRM1, SLC45A3, RNF213, RICTOR, SGK1, SLC34A2, SETD2, SLCO1B1

Column: mmc2.docx-1-SMAD2
Genes (30): SMARCA1, TBX3, STAT5B, STAG3, SMARCB1, SYK, SMARCA4, SPOP, SOCS1, STAT5A, SRSF2, SRC, SUFU, SPEN, SMAD3, STAG2, STAT3, SOX2, SUZ12, SOX9, SOX10, SMO, SSX1, TBL1XR1, SMARCE1, TCF12, STK11, SMARCD1, SMAD4, TAL1

Column: mmc2.docx-1-TCF3
Genes (30): TRAF7, TNFRSF14, TPMT, TSC2, TYMS, TLX1, TRIM24, TP53, TMEM127, TP63, TCF7L2, TET1, TNK2, TRIP11, TGFBR2, TFEB, TPR, TOP2A, TET2, TRRAP, TFE3, TSC1, TCL1A, TNFAIP3, TTK, TSHR, TRIM33, TMPRSS2, TOP1, TENT5C

Column: mmc2.docx-1-U
Genes (21): UGT1A1, WEE1, ZFHX3, XRCC1, WRN, XRCC2, XPC, WT1, VHL, ZFP36L2, ZNF521, U2AF1, WAS, ZRSR2, ZEB1, UBR5, XPO1, ZNF384, VEGFA, WWTR1, XPA

Column: mmc2.docx-2-RNA_Analysis_for_Fusions_and_Splice_Variants
Genes (10): BRAF, ALK, CRTC1, CRLF2, AKT3, ASPSCR1, AFF1, CBFA2T3, ABL1, CCDC6

Column: mmc2.docx-2-RNA_Analysis_for_Fusions_and_Splice_Variants_1
Genes (11): ESR1, DNAJB1, EML4, ERBB4, FGFR2, EWSR1, ETV6, ERG, ETV1, FGFR1, EGFR

Column: mmc2.docx-2-RNA_Analysis_for_Fusions_and_Splice_Variants_2
Genes (11): FLI1, JAZF1, FUS, KIF5B, KMT2A, GLIS2, FGFR3, LPP, JAK2, FIP1L1, FOXO1

Column: mmc2.docx-2-RNA_Analysis_for_Fusions_and_Splice_Variants_3
Genes (11): NRG1, NOTCH1, MET, NUP214, NTRK3, NOTCH2, NTRK2, NUTM1, NAB2, NTRK1, NPM1

Column: mmc2.docx-2-RNA_Analysis_for_Fusions_and_Splice_Variants_4
Genes (11): PRKAR1A, PDGFRB, PBX1, PDGFB, PML, PDGFRA, PPARG, PAX3, PRKACA, PAX7, PAX8

Column: mmc2.docx-2-RNA_Analysis_for_Fusions_and_Splice_Variants_5
Genes (11): STIL, RET, RARA, SUZ12, STAT6, SSX1, SSX2, RAF1, RUNX1, ROS1, SET

Column: mmc2.docx-2-RNA_Analysis_for_Fusions_and_Splice_Variants_6
Genes (5): TPM3, YAP1, TAL1, TMPRSS2, TCF3

Column: mmc2.docx-3-SINGLE_NUCLEOTIDE_VARIANTS_AND_INDELS
Genes (12): CCND1, AR, AKT1, ABL1, ALK, BRAF, NRAS, ATM, ARAF, APC, RET, EGFR

Column: mmc2.docx-3-SINGLE_NUCLEOTIDE_VARIANTS_AND_INDELS_1
Genes (14): CTNNB1, ROS1, CDKN2A, CCND2, ERBB2, PDGFRA, CDK6, CDH1, ERCC2, BRCA1, ESR1, FGFR2, EZH2, CREBBP

Column: mmc2.docx-3-SINGLE_NUCLEOTIDE_VARIANTS_AND_INDELS_2
Genes (14): FGFR1, PIK3CA, FBXW7, HRAS, GNAQ, FGFR2, GATA3, TMPRSS2, FGFR3, BRCA2, GNAS, FLT3, HNF1A, GNA11

Column: mmc2.docx-3-SINGLE_NUCLEOTIDE_VARIANTS_AND_INDELS_4
Genes (14): NF1, MYC, NTRK1, NTRK3, MLH1, MET, NRAS, KRAS, NFE2L2, MED12, MTOR, NOTCH1, NTRK2, CCND2

Column: mmc2.docx-3-SINGLE_NUCLEOTIDE_VARIANTS_AND_INDELS_5
Genes (14): NTRK3, RHOA, PIK3CA, PTEN, PPP2R1A, PDGFRA, CDK6, RHEB, RET, RAF1, PIK3R1, PTPN11, MET, RB1

Column: mmc2.docx-3-SINGLE_NUCLEOTIDE_VARIANTS_AND_INDELS_6
Genes (12): U2AF1, RIT1, CDKN2A, STK11, CD274, SMO, SPOP, TERT, VHL, ROS1, MYC, SF3B1
